Paper: PMC7044470
Gene lists read by software from the paper's tables and supplementary files (Rummagene). Names were converted to human gene symbols, whatever the organism studied; row order is not kept.

Column: main.nxml--Gene
Genes (7): DNAH10, DST, FAT1, HMCN1, HNRNPC, TEP1, TYK2

Column: mmc2.xlsx-Table_S1-Gene
Genes (26): ATXN3, DNAH1, DNAH10, DOCK6, DST, FANCD2, FAT1, FGD5, FLT4, FRAS1, HMCN1, HNRNPC, MUC4, MUC6, NEB, NOTCH1, OBSCN, OR11H12, PCDHGA8, PKD1, SDK1, SLC9B1, SYNE2, TEP1, TTN, TYK2

Column: mmc2.xlsx-Table_S2-Gene
Genes (42): ADAM17, ARHGAP31, BCAR1, BRCA2, CHD7, COMT, CRELD1, DLL4, DOCK6, DVL3, EOGT, FADD, FANCD2, FGD5, FGF10, FGF8, FLT4, FOXO1, GATA4, GATA5, GATA6, GDF1, GJA1, HAND2, HEY2, IQGAP1, JAG1, KDR, MMP21, MTHFR, NKX2-5, NOTCH1, NOTCH2, PKD1L1, PRDM1, RBPJ, SCN5A, STRA6, TBX1, TBX5, VEGFA, ZFPM2

Column: mmc2.xlsx-Table_S3-Hugo_Symbol; mmc2.xlsx-Table_S3-Gene_ensGene
Genes (5): DOCK6, FANCD2, FGD5, FLT4, NOTCH1
